Gene lists read by software from the paper's tables and supplementary files (Rummagene). Names were converted to human gene symbols, whatever the organism studied; row order is not kept.

Genes (277): ABHD5, AFP, AGO1, AGO2, AKAP11, ANKRD29, APP, ARCN1, ARF6, ARL13B, ATAD2, ATE1, ATP6V1G1, B2M, B3GAT1, BCL2A1, BCL2L11, BCOR, BICD2, BNIP2, BRCA1, BRCA2, BRIX1, BRMS1L, BTBD3, BTG3, BTN3A3, C1QBP, C1orf21, C9orf40, CASP7, CBX3, CBY1, CCDC137, CCNA2, CCNB1, CCR9, CD40LG, CD80, CD81, CD86, CDC37L1, CDCA4, CDKN1A, CENPQ, CEP97, CIC, CKAP4, CLIC4, CLOCK, CNOT4, COMMD6, COPS2, CROT, CSNK1A1, CTDSPL2, DCTN4, DDX39B, DEPDC1, DESI2, DNAJB9, DNAJC28, DNMT1, DPP9, E2F1, EFCAB14, EGFR, EIF4A2, EIF5A2, ELK3, EMSY, ENPP4, EPHA4, EPSTI1, FADD, FAF1, FAS, FBXL5, FEM1B, FEM1C, FNDC3B, FOXC1, FOXF2, GDF11, GFPT1, GIGYF1, GIMAP4, GLO1, GNAI3, GNPDA2, GNS, GOLPH3, GPBP1L1, GPM6A, GPR137B, GPR63, GSPT1, HIPK3, HLA-G, HMGB3, HMGXB4, HNRNPA2B1, HNRNPUL1, HOXB3, HSP90AA1, HSPA1B, HUS1, ICMT, IFIT3, IFIT5, IFNAR2, IGF1R, IRAK1, ITCH, ITGBL1, JAK1, JPT1, KAT2B, KATNAL1, KHSRP, KIF23, KLF3, KLHDC3, KLHL15, KLHL28, KLHL9, KMT2B, KPNA1, KPNA2, KRT10, LGALSL, LHX4, LIMA1, LIMK1, LMTK2, LZIC, MAP1B, MAPK1, MAPRE3, MAT2B, MCM4, MIDN, MKNK2, MOB1A, MRPL17, MRPL24, MRPL51, MSH6, MTA2, MTDH, MTUS2, MX2, MXI1, NARS1, NCAPH, NCOA7, NEBL, NEFH, NFE2L1, NFE2L2, NFKB1, NHLRC3, NIBAN1, NR2C1, NR2F2, NRBF2, NUBP1, NUCLEOLIN, NUFIP2, NUP62, OASL, OLFML2A, OPRK1, OSBPL1A, OSTM1, PCNA, PCNP, PGAM5, PKD2, PLEKHB2, PLS1, PON2, PPP1R15B, PPP1R1C, PPP6C, PRNP, PROSER1, PRRG1, PURA, PURB, RAB12, RAB5B, RAN, RB1, RBBP7, RBL2, RBM12B, RBPJ, REEP3, RND3, ROCK1, RORA, RP1, RPA2, RRAGD, RRM2, RTN4, RUNX1T1, SACK1D, SAMD9L, SASH1, SCML1, SCML2, SDE2, SDHAF2, SERBP1, SESN3, SGMS1, SGPL1, SGTB, SH3PXD2A, SHTN1, SLC25A36, SLC30A1, SLC39A14, SLC4A1AP, SLC4A7, SMAD5, SMAD9, SMC4, SNAP25, SOWAHC, SPAG1, SRSF2, SUMF1, SYBU, SYT12, TAOK1, TBC1D9, TET2, TGFBR2, THAP6, TLR2, TMEM167A, TMEM245, TMTC2, TNIP2, TNNI1, TOB1, TRAF6, TRIM22, TRUB1, TSC22D2, TSPYL1, TULP4, TXN, TXNIP, UBC, UBE2E1, UBN2, UGT2B15, USP16, USP46, USPL1, UTP14C, VLDLR, VPS72, WTAP, ZBTB18, ZBTB4, ZDHHC20, ZFP91, ZFYVE21, ZFYVE26, ZNF134, ZNF19, ZNF711
Column: oncotarget-07-19171-s002.xlsx-Table_S1-Unnamed_2; oncotarget-07-19171-s002.xlsx-Table_S1-Unnamed_4
Caption: [22] to search for NV AMD-associated SNPs in the experimentally determined (see Methods and **Table S1**)

Genes (79): AGO2, APP, ATOH8, BLMH, BRCA1, CAT, CCKBR, CCL2, CCL8, CCNA2, CDKN1A, CDKN3, CFH, COL13A1, CXCL8, CXCR4, DNMT1, DNMT3B, E2F1, EPHB6, FADD, FGR, FYN, HCK, IL6, IRF5, ITCH, KIF22, LCK, LTB, LYN, MAPK14, MCM10, MCPH1, MMP9, MR1, NFIX, NR1I2, PA2G4, PBLD, PDIK1L, PEX11G, PLEKHA4, PNPT1, POLE2, PPARA, PRR15, PTK2, PTK2B, PXN, RAD54L, RELA, RPS15, RPS6KA5, SDCBP2, SIX1, SMAD2, SMAD3, SMAD6, SMAD7, SRC, SSB, STAT1, TAT, TBX21, TGFBR2, TIMELESS, TLR3, TLR4, TMEM8B, TMSB15A, TMT1A, TNF, TP53, TRIM14, UHRF1, VWCE, YES1, ZNF512B
Column: oncotarget-07-19171-s003.xlsx-Table_S2-Table_S2_Gene_Set_for_Phase_3_Analysis_from_Ingenuity_Pathway_Analysis_knowledge_base_June_2015
Caption: findings on NV AMD-associated SNPs resident in genes associated with miR-146a-5p, miR-106b-5p, and miR-152-3p. **Table S2**

Genes (7): CFH, COL13A1, LTB, MCPH1, MMP9, NFKB1, SMAD3
Column: oncotarget-07-19171-s004.xlsx-Table_S3-Unnamed_8; oncotarget-07-19171-s004.xlsx-Table_S3-Unnamed_9
Caption: **Table S3**

Paper: PMC4991373
